Paper: PMC4021638
Gene lists read by software from the paper's tables and supplementary files (Rummagene). Names were converted to human gene symbols, whatever the organism studied; row order is not kept.

Column: 1750-1172-9-52.nxml--Genetic_etiology
Caption: *The ID numbers correspond to the ID numbers of the respective patients on Table **4**  Lactate levels, respiratory chain enzyme activities, presence of muscle pathology and genetic findings in 130 patients with Leigh syndromeC20orf7C12orf65NDUFA9NDUFA12NDUFAF2NDUFV2NDUFS7NDFUS4BCS1LUnknown
Genes (10): MT-ND5, SURF1, SUCLA2, PDHA1, MT-ATP6, SLC19A3, MT-ND3, SUCLG1, MT-ND6, SERAC1

Column: 1750-1172-9-52.nxml--Genetic_etiology_1
Genes (8): NDUFAF2, NDUFA12, MTRFR, NDUFS7, NDUFAF5, BCS1L, NDUFA9, NDUFV2
